Source: Rummagene, which extracts columns of genes from supplementary tables. Genes are given as human symbols even where the study used another organism, and not in the table's order.

Genes (14): BCCIP, RAD54B, ERCC2, TREX1, RAD23A, XRCC5, CLK1, BABAM2, XRCC6, CDK13, XRCC4, ERCC4, ERCC6L, GAPDH
Column: ADVS-11-2306092.nxml-Table_1-Primer

Genes (462): MSL3, TBC1D7, PPP1R21, HAGH, TROAP, ARHGAP10, PHOSPHO2, DIP2A, WIPF1, E2F1, AURKB, CHML, TRAIP, RAD54L, ERMP1, PIN1, CLSPN, RNF166, ACAP1, APOBEC3G, POLD3, PBRM1, RUSC1, ARMH3, UTRN, CNIH4, LIM2, PRIM1, RNF214, PDHB, TSEN2, EHMT1, AGTRAP, UCHL5, CD5, HES6, ZNF589, FHOD1, ANAPC4, USP48, SLC35B4, POGLUT1, MAPKBP1, DVL2, HDDC3, FERMT1, LCE1B, STK4, RAD50, LYRM7, EAF2, NFYC, ELK4, FRMPD2, DCTPP1, TMEM18, HMBS, NKTR, SREK1IP1, PIAS3, PLA2R1, RNF213, PRKX, DELE1, METTL5, NFKB2, KCTD13, ZNRD2, CDK6, ARFGAP2, TBC1D25, TRIP6, MVK, XPO7, CCDC138, ZFYVE27, TMEM42, CMTR1, ZFTRAF1, IRF5, GNB5, XRCC1, COQ10A, FUBP1, LCMT1, TMEM130, STAT5A, CD44, PPP5C, RRP9, RASSF7, ZNF346, SPICE1, NEMP2, MAPK8, ASTN2, TRIO, KLHDC3, XPA, EMG1, COQ9, DGKA, ANKRD13D, ZBTB17, C2orf68, TRIP10, GGA1, NOB1, ZC3H8, SKA1, NUF2, CIBAR1, GIGYF1, RPAP3, ANKRD36B, GBA2, PIK3CD, USP11, NLRC5, ACBD6, ZDHHC12, RMDN3, DDX11, HOOK2, MYO1C, PIGU, TFDP2, BLTP1, CSK, GRAMD1A, SH2D2A, FAM216A, TTLL12, MIEN1, IFT81, CDCA7, SNAPC3, RPUSD3, GPR108, CNTLN, EIF2B3, FAM219A, ZNF598, RFC5, MSH2, MICAL2, GTF2I, NTAQ1, DCAF8, CCNB1, CDCA7L, DPM2, ASH2L, ZNF655, TMPRSS6, CYB561D2, NIPSNAP2, TMEM43, C2CD5, RCCD1, PCMTD2, TAP1, IKBKB, MVB12A, HGS, ORMDL3, RNF126, SH2D1A, RBL2, AGFG2, ARL16, SGCB, NOL9, SLC35E2B, RINL, TMEM179B, CCDC28B, COL3A1, BKGD, SNX8, ANKRD26, TNPO2, THEM6, BIN1, SLC50A1, COQ8A, ARMC6, SLC25A43, SMG9, ADAM8, NELFB, FAM3A, PPP2R5D, TSEN54, ASCC3, CCHCR1, CDC20, RAPGEF1, ZNF688, GLG1, TCF19, NSMCE4A, DVL3, EXOSC2, MAD2L2, F8, CACNA1D, BORCS7, SPAG5, MUS81, TMPO, ADGRA3, SH3BP1, ZYX, AGPAT1, BTBD19, DNAJC18, CLASRP, UBA3, TAMM41, FANK1, BEGAIN, FMNL2, ZFYVE19, EHMT2, NFATC2, C17orf75, SLCO2B1, DLGAP5, PLEKHJ1, SSNA1, ZNF76, ENTPD1, NDC80, EXOC7, PPP1R35, RPAP2, ZNF414, HPS1, IRF2, MGRN1, TRIOBP, TEX264, INF2, IGSF8, ENTREP3, KCNN4, PGAP2, KRI1, CTDSP2, ERAP2, ESRRA, PHF19, PAQR4, YPEL3, STAT6, R3HDM4, PTPN18, TMEM138, CHEK2, SPC25, TMED8, CSNK1G2, HNRNPR, HIRIP3, SLC6A6, MRPL57, RNF5, PPP3CB, ELOVL1, HSF1, CTTN, CXXC1, MRTFB, ERMARD, TMA16, CHURC1, GPKOW, C19orf25, APPL1, SLC35H1, SMARCAL1, TPRG1, SH3BP2, PKMYT1, C21orf58, CD86, MKS1, SMARCC2, OIP5, NUDT22, B3GAT3, PCIF1, SAMD5, FARSA, TMEM209, CD2, TMUB1, RASGRP4, ADAT1, MAPRE3, PSTPIP1, RNF114, VPS52, CYBC1, STARD3, RAD51D, CHN1, STX17, TRABD, GTSE1, FAM234B, ITGAL, EXOSC10, TMEM25, HMMR, PNKD, WASF2, ZNF248, TNIP1, ACD, SMAP2, SLC25A40, RBM26, TMEM63B, GTF2H2, PSMG4, AKIP1, SLC5A6, TNFRSF4, NCAPH, DMAP1, SPAG1, CYB5R1, NOP14, SF3B2, RBBP9, WDFY1, ASPM, KIFC1, CDC25B, SHFL, CEP83, ARHGAP19, FRA10AC1, MAVS, ODF2L, NAA40, CENPK, ALG6, ITGBL1, SPRYD3, SETD6, YDJC, SMTN, TRADD, LY6G5C, CFLAR, FBXL15, GTF2E2, LENG8, MCOLN2, SLC43A3, PATL2, DRG1, GRIPAP1, SLC2A4RG, RALGAPA2, EDA2R, RAB29, NCF2, TIMM17B, LYPLA2, TSLIG3C, CD6, LNPK, CD82, TMED4, IRF3, CD70, PPAN, GOLGA2, TUBG1, ARL5A, PARPBP, BCL2, PNPT1, MTFR1L, NAT9, ABCG1, GTPBP3, FKBP15, OCEL1, WDSUB1, ANXA7, MIIP, TMEM184B, GEMIN8, LY75, REEP4, TRMT10B, TRIP13, ZNF692, TOP2A, UBTF, ADCY3, RIOX2, KLHDC2, CPLANE1, ZFAND2B, STX7, SLC25A11, SP110, CIDEB, CIAO3, TP53I13, PLCG1, RETSAT, PPIL2, UNG, LMNB1, SMYD5, CDC16, FNBP1, EXOSC7, BRD3, STX2, CMTM7, ENDOV, EZH1, ZDHHC16, NMD3, AMDHD2, PLK1, MBNL1, MYO9B, CCDC91, LPCAT4, TTF2, HSDL1, EPN2, SGF29, ITPR3, ZNF33B, MPHOSPH9, FLYWCH1, FGFR1, CRYZL1, CDK16, SLC35E3, DLL3, SCOC, P4HTM, SFI1, RFC3, NSD2, PUM3, GRK2, CEP164, CDCA3, RSAD1, POLA2
Column: ADVS-11-2306092-s002.xlsx-Sheet1-Table_S2_ΔNTR-related_top_500_genes_G_T_v_s_G150

Paper: PMC10933671
